Paper: PMC8171034
Source: Rummagene, which extracts columns of genes from supplementary tables. Genes are given as human symbols even where the study used another organism, and not in the table's order.

Column: 12944_2021_Article_1476.nxml--Factor_name
Caption: and 171 normal samples. Thirty-nine differentially expressed genes (DEGs), with 36 up-regulated (ACSL3, ACSL4, AGPAT**2**)  Statistical data of lipid droplet-associated factors identified as DEGs. Differential expression analysis of lipid droplet-associated genes was performed on the GEPIA platform. The statistical data of 39 DEGs between pancreatic cancer versus normal pancreatic tissues are shownACSL3ACSL4AGPAT2BSCL2CAV1CAV2CAVIN1CES1CIDECDGAT1DGAT2FAF2FITM1G0S2HILPDAHSD17B11ICE2LDAHLIPELPCAT1LPCAT2LPIN1MGLLNAPANCEH1PCYT1APLIN2PLIN3PLIN4PLIN5RAB5ARAB7ARAB8ARAB18SNAP23SQLEVAPAVCPVMP1
Genes (16): SNAP23, ICE2, ACSL4, DGAT2, CIDEB, LSS, FITM2, LPCAT1, UBE2G2, HILPDA, CAVIN1, APOA4, RAB7A, PLIN1, MGLL, NCEH1

Column: 12944_2021_Article_1476.nxml--Factor_name_1
Genes (15): VAMP4, NSF, PNPLA5, PEMT, RAB8A, MTTP, LDAH, VMP1, APOB, HSD17B11, SQLE, LPCAT2, CES1, G0S2, ACAT1

Column: 12944_2021_Article_1476.nxml--Factor_name_2
Genes (15): CIDEA, GPAT4, VAPA, AUP1, STX5, LPIN1, CAV2, RAB5A, FITM1, ACSL3, RAB18, NAPA, PLD1, HSD17B13, DGAT1

Column: 12944_2021_Article_1476.nxml--Gene_Symbol
Genes (39): AGPAT2, VAPA, CAVIN1, PLIN2, PCYT1A, BSCL2, HSD17B11, FITM1, LPCAT1, FAF2, ACSL4, RAB7A, PLIN5, CAV2, CAV1, HILPDA, MGLL, NAPA, NCEH1, SNAP23, LIPE, RAB18, RAB5A, RAB8A, LPIN1, LDAH, VMP1, PLIN4, G0S2, ICE2, DGAT2, ACSL3, CES1, CIDEC, PLIN3, LPCAT2, VCP, DGAT1, SQLE
